Source: Rummagene, which extracts columns of genes from supplementary tables. Genes are given as human symbols even where the study used another organism, and not in the table's order.

Genes (31): ARHGEF16 BCL9L CCDC47 CDHR5 COBLL1 CPEB3 DDIAS DIDO1 DMXL1 DMXL2 DOCK11 FAM120C FKBP8 FOXN3 GOLGA6B GRID2 HECTD4 ITPK1 KIF15 MGMT MMP14 MTHFSD PIP5K1B PSTK RFTN1 SAT2 SPRTN SVEP1 TDRD7 TRIM41 USH1C
Column: pone.0231834.s005.xlsx-Sheet1-Unnamed_2
Caption: S. aureus controls (S1 Fig). A list of all clearance biomarkers is given in **S3 Table**  List of clearance biomarkers.Both qualitative (based on highly stringent criteria) and quantitative (based on less stringent criteria).(XLSX)  Click here for additional data file

Paper: PMC7162486
